Source: Rummagene, which extracts columns of genes from supplementary tables. Genes are given as human symbols even where the study used another organism, and not in the table's order.

Genes (367): ABCA13, ABCA3, ACADL, ACTG2, ADM, ADRB1, AGBL2, AGER, AGTR2, AK7, AKAP14, ALDH3A1, AMPD1, ANKFN1, ANKRD1, ANXA3, APOH, AQP5, ARC, ARMC3, ASPN, ATP12A, BAAT, BCHE, BDNF, BPIFA1, BPIFB1, BTNL9, C1orf87, C6, C6orf118, C7orf57, CA2, CA4, CABCOCO1, CACNA2D2, CAPN13, CAPS, CAPSL, CCDC146, CCDC17, CCDC39, CCDC78, CCDC80, CCDC81, CCDC85A, CCK, CCL18, CCNA1, CD24, CDH13, CDH2, CDH3, CDHR3, CEBPD, CFAP144, CFAP251, CFAP263, CFAP299, CFAP300, CFAP95, CFH, CHI3L2, CHIT1, CHST6, CHST9, CIBAR2, CILP, CIMIP1, CLCA2, CLDN18, CLDN8, CLIC6, CLXN, CNTN3, COL10A1, COL14A1, COL15A1, COL17A1, COL1A1, COL1A2, COL3A1, COL5A2, COL6A3, COMP, CP, CPB2, CRLF1, CRTAC1, CSF3, CSF3R, CSRNP1, CTHRC1, CTSE, CTSK, CWH43, CXCL13, CXCL14, CXCL2, CXCL3, CXCL6, CYP24A1, CYP2F1, DAPK2, DCLK1, DDX3Y, DEFA1B, DIO2, DLEC1, DLL4, DNAAF1, DNAH12, DNAH3, DNAH5, DNAH6, DNAH7, DNAH9, DNAI1, DNAI2, DNAI3, DNAI4, DNAI7, DNER, DSC3, DSG3, DTHD1, DYDC2, DYNLRB2, EDNRB, EFHB, EFHC1, EFHC2, EIF1AY, ENKUR, EPB41L5, ERRFI1, ESM1, EYA1, EYA2, F11, FAM107A, FAM216B, FAM81B, FANK1, FAP, FAT2, FBXO15, FCN3, FCRL5, FGFBP2, FGG, FHAD1, FHOD3, FNDC1, FOSB, FPR2, GKN2, GOLM1, GPIHBP1, GPM6A, GPR87, GPX3, GPX8, GREM1, GRIA1, GSTA1, GSTA2, GSTA5, HBEGF, HECW2, HHIP, HHLA2, HMGCS2, HOATZ, HS6ST2, HSD17B6, HSPA4L, HTR3C, HYAL1, IGF1, IGFL2, IL13, IL13RA2, IL18RAP, IL1R2, IL33R, IL6, IQUB, ITLN2, KCNJ16, KLF4, KLHL13, KLK12, KLRF1, KRT14, KRT15, KRT17, KRT5, KRT6A, KRT6C, LAMP3, LCN2, LDLRAD1, LGALS7B, LRRC17, LRRC32, LRRC46, LRRIQ1, LRRN1, LRRN4, LTBP1, LTF, MAFF, MATN3, MDH1B, MEOX1, MGAM, MME, MMP1, MMP10, MMP11, MMP13, MMP7, MNS1, MORN5, MS4A15, MS4A8, MSMB, MT1E, MT1M, MUC16, MUC4, MUC5B, MXRA5, MYH11, NAMPT, NDRG4, NECAB1, NEK10, NELL2, NR4A2, ODAD2, ODAD4, ORM1, ORM2, PEBP4, PIGA, PIH1D2, PIP, PLA2G1B, PLA2G2A, PLEKHS1, PLLP, PLN, POSTN, PROK2, PROM1, PRSS12, PRUNE2, PSD3, PTGFRN, PTPRT, PTPRZ1, PTX3, RBP2, RGS22, RHOV, RIBC2, RND1, RPGRIP1L, RPS4Y1, RS1, RSPH1, RSPH4A, RTKN2, RXFP1, S100A12, S100A2, S100A3, S100A8, S100A9, S1PR1, SAA1, SACK1D, SCG5, SCGB1A1, SDR16C5, SERPINB3, SERPINB4, SERPINB5, SERPIND1, SERPINF1, SERPINI2, SERTM1, SFRP2, SFRP4, SFTA2, SIX1, SLC19A3, SLC26A9, SLC27A2, SLC39A8, SLC46A2, SLC4A11, SLC5A9, SLC6A14, SLC6A4, SLCO1A2, SLCO4A1, SLITRK6, SLN, SNTN, SOSTDC1, SOX2, SPAG17, SPAG6, SPATA17, SPATA18, SPATA4, SPATS1, SPMIP6, SPOCK2, SPP1, SPRY4, SRD5A2, ST6GALNAC1, STC1, STK33, STOML3, STOX1, STX11, STXBP6, SULF1, SUSD2, SYNPO2, SYT8, TDO2, TEKT1, TEKT2, THBS2, THY1, TMEM100, TMEM190, TMEM232, TMEM45A, TMPRSS4, TNFRSF17, TNNC1, TNS4, TP63, TRIM29, TSGA10, TSHZ2, TSPAN1, TTC29, UBXN10, UGT1A6, USP9Y, VIPR1, VNN2, VTCN1, VWA3B, WDR49, ZBBX, ZFP36, ZMYND10, ZNF385B
Column: medscimonit-25-4285.nxml--Name
Caption: Genes statistically differentially expressed between IPF and normal lung tissueKRT5BPIFB1MMP1MMP7GPR87ZBBXCOL3A1TMEM45AIL13RA2MSMBCXCL13CLCA2PROM1KRT15CHST9CPTMPRSS4SFRP2SPP1COL1A1CNTN3COL14A1CASC1DIO2ARMC3SULF1SERPINB3KLHL13CXCL14ASPNSERPINB5C20orf85SPAG17LRRC17SLC27A2POSTNSNTNKRT17CDH3FANK1MMP13CCDC146RSPH1FAM81BVTCN1COMPRGS22MUC16SPATA18TSHZ2CAPSLTTC25COL1A2SFRP4DCLK1CYP2F1WDR78PSD3WDR63LTBP1CFHCOL6A3NELL2CCDC113C6ST6GALNAC1RPS4Y1SPAG6TTC29SCGB1A1MMP10SPATA17SLNS100A2DSC3TSPAN1AGBL2DYNLRB2LTFMYH11SLITRK6SLC4A11LRRC46LCN2MDH1BPTPRZ1THBS2KRT6AFAT2CCDC80COL15A1PRUNE2AQP5IGF1LGALS7BPTGFRNGPX8MNS1KRT14HSPA4LFNDC1GREM1C9orf135FBXO15CAPSTHY1SYNPO2MUC5BCDH2STOML3KRT6CPLNSERPINF1DNAH12LRRN1TEKT1C11orf88COL5A2EYA2SERPINI2MEOX1CTHRC1MUC4MORN5TNFRSF17SCG5SERPIND1STK33ENKURBCHENEK10EFCAB1LRRIQ1ALDH3A1UBXN10GSTA1CCL18CTSECOL10A1CTSKTRIM29EFHC2GOLM1TEKT2C11orf70SOX2AMPD1CYP24A1CD24WDR66ANKFN1HS6ST2EIF1AYWDR49C9orf24DNAH9CXCL6CHST6PIPABCA13C6orf118ARMC4RPGRIP1LKCNJ16FAPCCDC17PIH1D2C7orf57FAM83DEFHC1EFHBDNAI2TMEM190BPIFA1DYDC2SAA1SYT8C4orf22COL17A1BAATPRSS12ACTG2FHOD3AKAP14TSGA10MXRA5CHIT1HHLA2VWA3BFAM216BZMYND10ATP12ACDHR3C1orf87FCRL5IQUBDLEC1TP63DNERTDO2CCDC81DTHD1CCNA1DNAH6CCDC39SIX1TMEM232DSG3UGT1A6DNAH3AK7CLIC6SERPINB4SPATA4DNAH7DNAH5CCDC78CAPN13DNAI1RIBC2KLK12CRLF1SRD5A2CLDN8C10orf107STOX1C10orf81DDX3YFAM183ACILPRSPH4AUSP9YEYA1MS4A8PTPRTGSTA5FHAD1IGFL2RHOVLDLRAD1PLA2G2ADNAAF1FAM92BGSTA2SPATS1MMP11CWH43TNS4PLA2G1BAGERCA4SLC6A4STX11HSD17B6CPB2CLDN18CRTAC1GKN2PLLPFAM107APEBP4IL1RL1IL6LRRN4FCN3RND1AGTR2STC1SFTA2MS4A15HHIPBTNL9GPM6ASLC26A9HYAL1NECAB1SPRY4RTKN2CACNA2D2HBEGFCSF3RANKRD1VIPR1TMEM100CA2RXFP1MT1MSLC6A14CXCL2ADRB1PIGALRRC32TNNC1ANXA3ZNF385BPROK2CHI3L2SLC19A3S100A12GPIHBP1LAMP3DAPK2ACADLMMESTXBP6NDRG4EPB41L5CSF3CDH13GRIA1S1PR1MGAMABCA3EDNRBMAFFSLC39A8KLF4SDR16C5CCKITLN2IL1R2SERTM1MATN3SLCO4A1FGGHECW2APOHSUSD2NAMPTSLC46A2SOSTDC1SLC5A9CCDC85AIL18RAPERRFI1ORM1CXCL3SPOCK2S100A3CEBPDS100A8SLCO1A2ESM1CSRNP1FGFBP2BDNFZFP36DLL4DEFA1BVNN2PTX3F11HTR3CHMGCS2ARCORM2FPR2GPX3XISTMT1ENR4A2RS1FOSBRBP2KLRF1IL13S100A9ADM

Paper: PMC6582683
